Paper: PMC6193121
Source: Rummagene, which extracts columns of genes from supplementary tables. Genes are given as human symbols even where the study used another organism, and not in the table's order.

Column: fbioe-06-00134.nxml--Abbreviation
Caption: and proteins, genes and molecules referred to throughout this review are listed in Table **3**  Common factors analysed during in vitro bone culturesRANKRANKLOPGM-CSFALPCOL-1RUNX2OSXOPNIBSP/BSP-IITRAPCTSKMMP-9OSCARPTHVitamin D3
Genes (10): MMP9, TNFRSF11A, RUNX2, OSCAR, TRAP, CTSK, SPP1, PTH, TNFSF11, TNFRSF11B
